Source: Rummagene, which extracts columns of genes from supplementary tables. Genes are given as human symbols even where the study used another organism, and not in the table's order.

Genes (9): CXCL2 CCL2 ICAM1 CXCL1 IL1B CXCL3 SERPINB2 CXCL8 PTGS2
Column: 1479-5876-11-298.nxml--Up-regulated_genes_a
Caption: The microarray data were analyzed using Partek Genomic Suite and the analysis revealed that 11**3**  Change in expression of leukemia and CD34 + cell genes during co-cultured with BMSCsFold change6.04CBLWDR31PIGRSLC12A1CTTNBP2C6orf105ATP2B4SLC16A63.194.22SIGLEC12XIRP2KRT2GPR180KLHL1GALNT4PDGFCPFN43.073.66EPXBPIFA1LEPRANKRD11HIST1H1BSORBS1CYP4A11GRWD12.3414.45C18orf1POU2F2PLD4GPR44RXFP1TNFSF14ENC1CST65.74

Genes (8): GPR85 F2RL2 AP4E1 ANGPT2 FOSB CSRNP3 EVC TMEM26
Column: 1479-5876-11-298.nxml--Unnamed_2

Genes (30): IRF8 IL1A NPTX1 GDF2 TSLP CCL2 SLC44A4 NKAPL PTPRR SLC25A21 YOD1 CCL7 ICAM1 CDH7 CXCL8 CXCL2 RTP3 SLC30A4 UNC5C CXCL3 CCL28 PTGS2 ZBED2 CXCL1 DZANK1 ERMN SERPINB2 IL1B DPH6 FAM167A
Column: 1479-5876-11-298.nxml--Up-regulated_genes

Genes (31): CCNF AP4E1 GPR85 KLRC3 CALB2 ASB5 DAB2IP KANK4 C5AR1 UGT2B10 FLT1 CYP3A5 PLEKHH2 EIF4EBP2 EFHD1 RFX4 SLC8A1 GZMB TMEM242 ISL2 ANGPT2 CYP3A7 HID1 METTL3 PRSS35 RBM5 SPOCK3 BMP4 CYP3A4 FGF7 ABCC9
Column: 1479-5876-11-298.nxml--Most_over-represented_canonical_pathways_b

Genes (30): PDLIM3 CD200R1 IGFBP4 REN SKIL ATXN7 TULP1 KCNMB2 SLC2A12 C1QL1 AFF3 DMBT1 HAS1 AZGP1 ASAP2 CNN1 ATP6V0A4 LEFTY1 TST ATP11A GEM CACNA1F CD93 CEMIP SSPN LIM2 NR4A3 ECEL1 DIS3 CLEC4M
Column: 1479-5876-11-298.nxml--Class_comparison_1

Genes (32): POU2F2 XIRP2 LDLRAD4 PDGFC WDR31 ADTRP PLD4 LEPR SIGLEC12 CTTNBP2 EPX ENC1 KLHL1 BPIFA1 CYP4A11 GPR180 SORBS1 KRT2 GALNT4 H1-5 PTGDR2 SLC16A6 TNFSF14 CST6 GRWD1 RXFP1 ANKRD11 CBL ATP2B4 SLC12A1 PIGR PFN4
Column: 1479-5876-11-298.nxml--Down-regulated_genes

Paper: PMC3882878
